Paper: PMC6637138
Source: Rummagene, which extracts columns of genes from supplementary tables. Genes are given as human symbols even where the study used another organism, and not in the table's order.

Column: 41467_2019_11048_MOESM4_ESM.xlsx-H1299-Unnamed_1
Caption: In contrast to this, DOX treatment inflicted substantial changes on the transcriptome of H**1**  Supplementary Data 1
Genes (1298): AACS, AARS1, ABCA1, ABCA3, ABCC1, ABCC10, ABCC5, ABCD2, ABCD3, ABHD2, ABR, ABTB2, ACAD10, ACAP3, ACAT1, ACLY, ACSL4, ACTB, ACTL6A, ACTR1B, ACTRT3, ACYP1, ADAM17, ADAMTSL4, ADGRA3, ADGRG1, ADGRL2, ADI1, ADPGK, ADPRHL1, ADRB1, ADSS1, AFG2A, AGO1, AJUBA, AKAP12, AKAP13, AKR1B1, AKT3, ALAS1, ALDH18A1, ALG1, ALG10, ALG3, AMH, AMMECR1, AMOT, AMOTL2, ANAPC16, ANAPC2, ANAPC5, ANGPTL4, ANLN, APAF1, APH1B, APLP2, APOC1, APOE, ARCN1, ARFGAP1, ARHGAP1, ARHGAP11A, ARHGAP11B, ARHGAP33, ARHGEF39, ARL14, ARL4C, ARL6IP1, ARL6IP6, ARPC1A, ARPC1B, ARSA, ARSB, ASF1A, ASF1B, ASMTL, ASNS, ASPH, ASPM, ASXL2, ATAD1, ATAD2, ATAD5, ATF1, ATF3, ATF6, ATF6B, ATG2A, ATG3, ATP13A1, ATP1A1, ATP1B1, ATP5IF1, ATP6V1A, ATP8B2, AURKA, AURKB, AVPI1, B4GALNT1, B4GALT3, B4GALT5, B4GALT7, B4GAT1, BAK1, BANF1, BARD1, BBIP1, BCAM, BCL2L13, BCR, BET1L, BEX2, BFSP1, BIK, BIRC5, BIVM, BLM, BLTP2, BMP6, BRCA1, BRCA2, BRCC3, BRI3BP, BRIP1, BRPF3, BTF3, BTRC, BUB1, BUB1B, BUB3, C11orf24, C17orf58, C1QTNF2, C1orf21, C21orf58, C21orf91, C22orf39, C4orf46, C5orf34, CA2, CACNA1B, CACUL1, CACYBP, CALR, CAMK2N1, CAMK2N2, CAPN2, CARNMT1, CASP2, CASP3, CASP7, CBFB, CBS, CBX1, CCDC150, CCDC34, CCDC47, CCDC77, CCDC80, CCDC88C, CCHCR1, CCM2, CCN1, CCN2, CCNA2, CCNB1, CCNB2, CCNE2, CCNF, CD164, CD276, CD47, CD9, CD99, CDC20, CDC25A, CDC25C, CDC40, CDC42, CDC42EP2, CDC45, CDC5L, CDC6, CDC7, CDCA2, CDCA3, CDCA4, CDCA5, CDCA7, CDCA8, CDK1, CDK15, CDK2, CDK2AP2, CDK5RAP2, CDK6, CDKN2B, CDKN2C, CDKN3, CDS2, CDT1, CEBPG, CEMIP2, CENPA, CENPE, CENPF, CENPH, CENPI, CENPK, CENPL, CENPN, CENPO, CENPQ, CENPU, CENPW, CENPX, CEP131, CEP152, CEP20, CEP55, CEP57, CEP70, CETN3, CGN, CHAF1A, CHAF1B, CHIC1, CHORDC1, CHPF, CHPF2, CHRDL1, CHTF18, CIP2A, CIT, CITED2, CKAP2, CKAP2L, CKB, CKS1B, CKS2, CLCN6, CLDN1, CLDN12, CLDND1, CLGN, CLIP2, CLPB, CLSPN, CLU, CLUH, CMAS, CMTM3, CMTM7, CNIH1, CNOT12, CNTNAP1, COL11A1, COL13A1, COL18A1, COL6A1, COL6A2, COL9A3, COLGALT2, COPS3, COPZ1, COTL1, COX17, COXFA4L2, CPA4, CPAP, CREB5, CRELD2, CRIP2, CSRP2, CSTF2, CTDSPL2, CTSL, CTSV, CWC27, CXXC1, CYB5R4, CYSTM1, CYTH3, DAP, DAZAP1, DBF4B, DCK, DCLRE1A, DCTN5, DDAH1, DDB1, DDHD2, DDIAS, DDIT4, DDR1, DDX11, DDX39A, DEK, DEPDC1, DEPDC1B, DERL3, DGCR6, DHCR24, DHCR7, DHDDS, DHFR, DHX37, DIPK2A, DIS3, DISP2, DLC1, DLGAP5, DMWD, DNA2, DNAAF11, DNAJB5, DNAJC16, DNAJC19, DNAJC9, DNASE1L1, DNHD1, DNMBP, DNMT1, DONSON, DPY30, DRAM1, DRAP1, DRAXIN, DSCC1, DSN1, DST, DTL, DTYMK, DUSP16, DUT, DVL2, DYNC1H1, DYNC2I2, E2F1, E2F2, E2F8, EARS2, ECE1, ECE2, ECHS1, ECI1, ECPAS, ECT2, EEF2, EEIG1, EFCAB11, EFCAB14, EFEMP2, EHBP1, EHD1, EHD2, EHD3, EHHADH, EIF2AK4, EIF3CL, EIF4A2, EIF4EBP1, ELK3, ELMOD2, ELOVL2, ELOVL5, EME1, EMP2, ENC1, ENG, ENO2, ENOPH1, ENTPD6, ENTPD7, ENTR1, ERCC6L, ERFE, ERH, ERLIN1, ESCO2, ESPL1, EVC, EVPL, EXO1, EXOSC3, EXOSC8, EXOSC9, EZH2, EZR, FAM110A, FAM111B, FAM114A1, FAM9C, FANCA, FANCD2, FANCG, FANCI, FANCL, FAR2, FASN, FAT4, FBH1, FBLIM1, FBN2, FBRSL1, FBXO2, FBXO43, FBXO5, FBXO7, FBXW8, FEN1, FGF5, FGFR4, FHL1, FIGNL1, FIRRM, FKBP10, FKBP14, FLNA, FOCAD, FOXM1, FRMD5, FSTL1, FUBP1, FUBP3, FURIN, FXN, FYCO1, G3BP1, G6PC3, GAA, GABARAPL1, GADD45B, GALC, GALNS, GARNL3, GASK1B, GCN1, GEN1, GFPT1, GGH, GINS1, GINS2, GINS3, GLIPR1, GLMP, GMIP, GMNN, GNA12, GNB4, GNPAT, GNPTAB, GNS, GOLGA7, GPR19, GPSM1, GPSM2, GRAMD1A, GTF2F2, GTSE1, GTSF1, GUSB, GXYLT1, GXYLT2, H1-10, H2AX, H2AZ1, H2AZ2, HADH, HAS3, HAT1, HAUS1, HAUS5, HCFC1R1, HDIP1, HDLBP, HELLS, HELZ2, HERC3, HERC5, HERPUD1, HES1, HES7, HEY1, HIBADH, HIF1A, HINT2, HINT3, HIRIP3, HIVEP3, HJURP, HLCS, HLTF, HMGB1, HMGB2, HMGB3, HMGCR, HMGCS1, HMGN1, HMGN2, HMMR, HMOX1, HMSD, HNRNPA2B1, HNRNPA3, HNRNPF, HNRNPH1, HNRNPH3, HNRNPM, HNRNPR, HNRNPUL2, HOXA9, HOXB2, HPCAL1, HSP90B1, HSPA13, HSPA1A, HSPA2, HSPA5, HTATSF1, HYAL2, HYLS1, IARS1, ID1, IDI1, IDS, IDUA, IER5, IER5L, IFT38, IFT52, IGF2BP3, IGFBP3, IK, IL13RA1, IL27RA, IL32, IL34, ILRUN, IMMP1L, IMP3, IMP4, IMPA2, INCENP, INTS13, IQGAP3, IRGQ, ITGA10, ITGAX, ITPK1, ITPKC, IVD, JADE1, KAT2B, KCNC4, KCNK2, KCNK6, KDELR3, KDM5B, KHDRBS1, KHK, KIAA0319L, KIF11, KIF14, KIF15, KIF18A, KIF18B, KIF1C, KIF20A, KIF20B, KIF21A, KIF22, KIF23, KIF24, KIF26A, KIF26B, KIF2C, KIF4A, KIFAP3, KIFC1, KLF2, KLHDC8B, KLHL2, KMT5A, KNL1, KNSTRN, KNTC1, KPNA2, KPNA6, KRT80, LAMA2, LAMA4, LAMB1, LAMP3, LANCL1, LAPTM4A, LARGE2, LARP1B, LCOR, LDAF1, LDLR, LETM1, LGALS3BP, LHFPL2, LIG1, LIMA1, LIMK1, LIN28B, LMBR1L, LMBRD2, LMNB1, LMO4, LMO7, LONRF1, LPCAT3, LPIN1, LRFN3, LRIG1, LRP1, LRP10, LRRC37A3, LRRCC1, LRRN4CL, LSM3, LSM5, LSM8, LSR, LSS, LTBP2, LYAR, LYPLA2, LYSMD1, LYSMD2, MAD2L1, MAGEA1, MAGEA4, MAGED1, MAGED4B, MAGEF1, MAGOHB, MAML1, MAN2B1, MANF, MAP2, MAP3K13, MAP3K9, MAP6D1, MAP7, MAPK6, MARCHF8, MARCKSL1, MAST2, MASTL, MATN2, MBNL1, MBOAT1, MCM10, MCM2, MCM3, MCM4, MCM5, MCM6, MCM7, MCM8, MCMBP, MDC1, MDK, MDN1, MED30, MEF2C, MEGF8, MELK, MERTK, MEST, METTL21A, MEX3A, MFN2, MFSD12, MGME1, MGP, MICA, MICAL2, MICB, MID1, MIMS2, MINK1, MIS18A, MIS18BP1, MKI67, MMP1, MMP11, MMP17, MMS22L, MND1, MNS1, MPC1, MPP1, MRC2, MRE11, MSH2, MSMO1, MT-ND5, MT-ND6, MTBP, MTFR2, MVD, MXD3, MYBL2, MYL4, MYL5, MYOF, NAB1, NAB2, NACC2, NAGLU, NAPG, NASP, NAT9, NAV3, NBEAL2, NCAPD2, NCAPD3, NCAPG, NCAPG2, NCAPH, NCAPH2, NCDN, NDC1, NDC80, NDST1, NDUFA5, NEB, NECTIN2, NEDD4, NEIL3, NEK2, NEK6, NELFA, NEMP1, NET1, NEURL1B, NFU1, NHLRC3, NIBAN2, NIF3L1, NLN, NLRX1, NOB1, NOL4L, NOL6, NOSIP, NPFFR2, NR4A2, NRGN, NSD2, NSMF, NTSR1, NUDCD2, NUDT1, NUDT16, NUF2, NUMB, NUP107, NUP58, NUSAP1, NXPH4, OAZ1, OCRL, OIP5, OLFML2A, OPA3, ORAI2, ORC1, ORC6, OSTF1, P2RX4, P3H4, PACS1, PAK2, PAN2, PANX1, PAQR4, PARP2, PARP8, PARPBP, PASK, PBK, PBRM1, PBX3, PBXIP1, PCCB, PCDHGC3, PCGF5, PCLAF, PCNA, PCNT, PCNX1, PCTP, PDAP1, PDCD2, PDCD7, PDGFRL, PDHX, PDIA4, PDIA5, PDS5A, PERP, PEX26, PGAP2, PGAP6, PGP, PGRMC2, PHGDH, PHTF2, PI4KB, PIEZO1, PIF1, PIGH, PIGL, PIGS, PIM1, PIM3, PIMREG, PKIA, PKMYT1, PLA2G4C, PLAT, PLCD3, PLEK2, PLEKHM1, PLK1, PLK4, PLPPR2, PLPPR3, PLSCR1, PLXNA3, PMM2, PMP22, PMPCA, PNKD, POC1A, POFUT2, POGLUT1, POLA1, POLA2, POLD1, POLE, POLE2, POLQ, POLR1A, POLR1B, POLR1F, POLR1H, POLR2K, POLR3D, POMT2, POMZP3, PON2, PPA1, PPIH, PPL, PPM1B, PPP1R37, PPP1R3B, PPP2CA, PPP2R5D, PPP6C, PPP6R2, PPWD1, PRC1, PRCC, PRIM1, PRIM2, PRKAG2, PRPS2, PRR11, PSAT1, PSIP1, PSKH1, PSMC2, PSMC3, PSMD14, PSME4, PSRC1, PTBP3, PTDSS1, PTGDS, PTMA, PTMS, PTPA, PTPN18, PTPRJ, PTPRK, PTTG1, PUM2, PURB, PXDN, QDPR, QSER1, RAB11FIP1, RAB11FIP5, RAB40B, RAB5B, RAB8B, RABGGTB, RAC1, RACGAP1, RAD17, RAD18, RAD21, RAD23A, RAD51, RAD51AP1, RAD51B, RAD51C, RAD54L, RAET1G, RAI14, RAMAC, RAP1A, RAPGEF1, RAPGEF2, RASSF3, RBL1, RBM15, RBM42, RBMS2, RBP7, RCN2, RECQL4, REEP4, RESF1, RETSAT, RFC1, RFC2, RFC3, RFC4, RFC5, RFWD3, RGS14, RHBDF2, RHEB, RHOBTB1, RHOV, RHOXF2, RHOXF2B, RIBC2, RIPK2, RMI1, RMI2, RNASEH2A, RNASEH2B, RNF135, RNF138, RNF149, RNF26, RNF41, RNF5, RNF6, RPA1, RPA3, RPIA, RPL39L, RPL7L1, RPN2, RPP30, RRAD, RRBP1, RRM1, RRM2, RSL24D1, RTKN2, RTL8A, RUMY2, SACK1D, SAP30L, SAPCD2, SCARF2, SCCPDH, SCML2, SDC1, SDC2, SDF2L1, SEC14L1, SEC31A, SEC61A1, SEMA3A, SEMA3C, SEMA4B, SEMA6A, SENP1, SEPHS1, SERPINB1, SERPINB8, SERPINE1, SERTAD2, SESN2, SEZ6L2, SF3A2, SF3B4, SFPQ, SGCG, SGK1, SGO1, SGO2, SH2B3, SH3BP5, SH3KBP1, SH3PXD2B, SHC2, SHCBP1, SHMT1, SIKE1, SKA1, SKA2, SKA3, SKP2, SLBP, SLC16A2, SLC18B1, SLC1A4, SLC22A4, SLC25A20, SLC25A22, SLC25A39, SLC27A1, SLC27A4, SLC27A5, SLC29A1, SLC31A1, SLC33A2, SLC35A3, SLC35A5, SLC35C1, SLC37A4, SLC38A12, SLC39A7, SLC3A2, SLC44A1, SLC5A6, SLC7A5, SLC9A1, SLC9A7, SLFN5, SLIT3, SLITRK5, SMARCC2, SMARCE1, SMC2, SMC3, SMC4, SMG5, SMPD1, SMPDL3B, SND1, SNN, SNRPB, SNX11, SORCS2, SORD, SPA17, SPAG5, SPARC, SPART, SPC24, SPC25, SPCS3, SPG7, SPIDR, SPIN4, SPOCK1, SPOPL, SPRYD3, SPTLC2, SQLE, SREK1IP1, SRPRA, SRPRB, SRPX2, SRRT, SRSF1, SRSF2, SRSF7, SSR1, SSR3, ST6GALNAC4, ST6GALNAC6, STAG3, STC1, STEEP1, STK10, STK17A, STK40, STMN1, STRBP, STX3, STXBP5, SUMF1, SUN3, SUV39H1, SYNCRIP, SYNE2, SYNGR2, SYTL2, SZRD1, TACC3, TADA2B, TAF10, TAF5, TAF8, TAF9B, TANC1, TARDBP, TBC1D20, TBC1D2B, TBC1D8, TBC1D8B, TBKBP1, TBL1XR1, TBL2, TCEA1, TCF19, TCF7, TCOF1, TECPR2, TEDC1, TEDC2, TELO2, TENT4A, TES, TFB2M, TFDP1, TFE3, TFPI2, TGFBR2, TGM2, THEM6, THOC3, THUMPD1, TIMELESS, TIPRL, TK1, TLN2, TM7SF2, TM9SF4, TMBIM1, TMED10, TMED3, TMEM107, TMEM127, TMEM129, TMEM131L, TMEM132A, TMEM150A, TMEM156, TMEM158, TMEM179B, TMEM181, TMEM184B, TMEM200B, TMEM208, TMEM214, TMEM250, TMEM254, TMEM39A, TMEM44, TMEM63B, TMPO, TMSB15A, TMUB1, TMX4, TNFRSF12A, TNFRSF1B, TNFRSF21, TONSL, TOP2A, TP53I3, TP53INP1, TP73, TPRG1L, TPRKB, TPX2, TRA2B, TRAF3, TRAF7, TRAIP, TRAM2, TRAP1, TRIAP1, TRIB1, TRIB3, TRIP13, TROAP, TRPC4AP, TRPM4, TSEN15, TSKU, TSLIG3A, TSN, TSPAN14, TSPAN9, TTK, TTLL12, TTLL4, TTPAL, TTYH3, TUBA1A, TUBA1B, TUBB2B, TUBB4B, TUBG1, TWNK, TXNDC15, TYMS, UAP1, UBALD2, UBE2C, UBE2D2, UBE2S, UBE2T, UBE2V2, UBE3B, UBE3C, UBL4A, UBR7, UBTD1, UBTD2, UHMK1, UNC119B, UNC13B, UNG, UPP1, UQCRFS1, UROS, USP1, USP32, UST, VASN, VDAC3, VGF, VPS18, VPS26A, VPS35, VPS37B, VRK1, VSTM2L, WARS1, WASF1, WBP11, WBP1L, WDHD1, WDR4, WDR55, WDR62, WDR76, WIPF1, WLS, WNT5B, WRAP53, WWP1, WWP2, XPO5, XPR1, XRCC1, XRCC2, XRCC3, XRCC6, XXYLT1, YAP1, YBX2, YIPF2, YIPF6, YKT6, YWHAH, ZBTB47, ZCCHC4, ZCCHC9, ZDHHC23, ZDHHC9, ZFAND3, ZGRF1, ZNF286A, ZNF367, ZNF439, ZNF467, ZNF496, ZNF512B, ZNF561, ZNF581, ZNF594, ZNF609, ZNF703, ZNFX1, ZNRF2, ZSCAN26, ZSWIM4, ZWILCH, ZWINT

Column: 41467_2019_11048_MOESM4_ESM.xlsx-MDA-Unnamed_1
Caption: In contrast to this, DOX treatment inflicted substantial changes on the transcriptome of H**1**  Supplementary Data 1
Genes (177): AARS1, ABCA3, ABCC3, ACSS2, ADGRG1, ADM, ADPGK, AHNAK2, AKT3, ANKRD1, ARCN1, ARL6IP1, ARL6IP6, ASPH, ATAD2, ATM, ATP1A1, BHLHE40, BIRC3, BRCA2, BRPF3, BTAF1, C11orf24, CALR, CAPRIN2, CARNMT1, CAVIN2, CCBE1, CCDC88C, CCN2, CD96, CDC20, CDC42, CDK2AP2, CDS2, CENPL, CITED2, CLDND1, CNTNAP1, CTDSPL, CUTA, CXCR4, CYB5R4, CYRIA, DENND4B, DNHD1, DPF3, DPYSL2, DST, DUT, ECHS1, ECM1, ECPAS, EEF2, EIF5, ELOVL5, ENOPH1, EPAS1, EREG, EZR, FAT3, FIG4, FN1, FURIN, GALNT10, GEM, GFPT1, GNB4, GOLGA7, GPT2, H2AX, HERPUD1, HIF1A, HMGB2, HMGN2, HNRNPAB, HSPA5, HTATSF1, ID1, IGF2R, IGFBP4, IL11, IL13RA2, IL24, ITGA1, ITGA2, JDP2, KISS1, KRT18, KRT8, KYNU, LAMA3, LAMA5, LOX, LPIN1, LRP10, LRP5, LRRC20, MACF1, MCL1, MCM2, MCM6, MCM7, MGAT4B, MMP1, MYCBP2, NAMPT, NAPG, NAV3, NFKBIA, NFKBIZ, NKTR, NNMT, NRK, NT5E, NUAK2, NUP58, PAPOLA, PDCD7, PDE4DIP, PDIA4, PHGDH, PKMYT1, POLR1F, PPIF, PSAT1, PTPA, PTX3, RAB15, RAB8B, RAC1, RASD1, RASGRF1, RIGI, RNF213, RRM1, S100A2, SAT1, SDC2, SEMA4B, SHMT2, SKP2, SLAMF7, SLC3A2, SOD2, SPRY4, SRRM2, SSR1, STC1, STX3, STXBP6, TAPBP, TFDP1, THBS1, TIMP3, TM4SF1, TMEM254, TMEM39A, TMUB1, TMX4, TNC, TPCN1, TPP1, TRIB1, TRIB3, TRIR, TRNP1, TTLL3, TXNDC15, TYMS, UBE2S, UNG, VPS35, WARS1, XRCC6, YAP1, YWHAH

Column: 41467_2019_11048_MOESM5_ESM.xlsx-H1299-Unnamed_1
Caption: In contrast to this, DOX treatment inflicted substantial changes on the transcriptome of H1**2**  Supplementary Data 2
Genes (458): ABCA1, ABCC6, ABCD2, ABHD12, ACAP3, ACSL5, ACTMAP, ADAM17, ADD2, ADGRG1, ADM, AKT3, AMMECR1, AMOT, ANAPC16, ANO9, ANP32B, ANXA3, APAF1, APLP2, APOC1, APOE, APOL1, ARCN1, ARF6, ARHGAP29, ARHGDIB, ARHGEF6, ARID5A, ARID5B, ARL14, ARL4C, ARL6IP1, ARL6IP5, ARL6IP6, ARMC8, ARMCX3, ARPC1A, ASPH, ASS1, ATAD1, ATF1, ATP6AP1, ATP6V1A, AXL, B3GAT3, BCAM, BCAT1, BFSP1, BIRC3, BMERB1, BMP1, BMP6, BRCA2, BRPF3, BTN2A2, BTN3A3, C11orf24, C17orf58, CA11, CALB2, CAPN5, CARNMT1, CCDC80, CCM2, CCN1, CCNB1, CCNE1, CD40, CDC20, CDC25C, CDC40, CDC42, CDCP1, CDK6, CDKN1A, CDS1, CDS2, CDV3, CENPE, CENPF, CENPL, CEP57, CETN3, CHIC1, CHORDC1, CHPF, CHPF2, CHST4, CKB, CLDN1, CLDN12, CLDND1, CLU, CNIH1, CNOT8, COL13A1, COL18A1, COL1A1, COL27A1, COL6A1, COL9A3, COMMD2, COPZ1, CPA4, CRABP2, CREG1, CWC27, CXCL16, CYB5R4, CYS1, DCLRE1A, DDR1, DHCR24, DIO2, DLC1, DMAC2, DNAJB5, DNAJB9, DNAJC19, DNAJC21, DNASE1L1, DOK4, DPEP3, DUT, DYSF, EBI3, EBNA1BP2, ECHS1, ECPAS, EEF2, EFEMP1, EHD1, ELOVL2, ELOVL5, EMP1, ENG, ENOPH1, ENTREP1, ENTREP2, EPB41L2, EPS8L2, EZR, FBLIM1, FBRSL1, FBXO2, FGF5, FHOD3, FSTL1, FUBP3, GADD45B, GALC, GAREM2, GASK1B, GBP1, GBP2, GFPT1, GGT1, GLDC, GLIPR1, GNB4, GOLGA7, GOT1, GPNMB, GPRC5A, GPT2, GRAMD1B, GTF2F2, GTF2IRD2B, GXYLT1, H1-10, H2BC12, H2BC5, HADH, HAX1, HELZ2, HES7, HINT3, HIVEP3, HLA-B, HLA-C, HLA-E, HLCS, HLTF, HMGB2, HMOX1, HOXB2, HPCAL1, HS3ST3B1, HSPBP1, HTATSF1, IARS1, ID3, IDH3G, IDI1, IDUA, IER5L, IFI6, IFIH1, IFIT1, IFIT2, IFIT3, IFT38, IFT52, IGFBP3, IGFBP4, IL13RA1, IL27RA, IL32, IL34, IL4R, IL6R, IMPA2, INTS13, ISG15, ITGA6, ITGAX, ITGBL1, ITPK1, JAG1, JAG2, JDP2, KCNK6, KDELR3, KIF15, KLF2, KLHL22, LAMA3, LARGE2, LGALS3BP, LGR4, LIMK1, LIPG, LMO4, LONRF1, LPIN3, LRIG1, LYN, MAGEA1, MAGED1, MAGED4, MAML1, MAP1B, MAP3K13, MAPKAP1, MBNL1, MBNL2, MDK, MEST, MFGE8, MGLL, MICA, MICAL2, MICB, MID1IP1, MIMS2, MMP14, MMP9, MR1, MSMO1, MTHFD1L, MYH6, MYL5, MYL9, NACC2, NAGK, NEU1, NFKBIE, NHSL3, NIBAN2, NIN, NIPAL2, NLRC5, NR4A2, NSMF, NTSR1, NUDCD2, NUDT14, NUP58, OAS2, OAS3, OASL, OAZ1, OCRL, OLFML2A, OSBPL6, P2RX4, PAPOLA, PAQR5, PARP10, PARP12, PARP9, PBRM1, PBX3, PDAP1, PDCD2, PDCD7, PDS5A, PGF, PGM2L1, PHLPP2, PHTF2, PIMREG, PLAG1, PLCB4, PLEKHF1, PLPPR3, POGLUT1, POLR1B, POLR1F, PPARG, PRKCQ, PROCR, PRPS2, PRR11, PSIP1, PSMB9, PTMS, PTPA, PTPRF, PTPRJ, QPCT, RAB11FIP5, RAB8B, RABGGTB, RAC1, RAD17, RAD21, RAP1A, RAP2C, RAPGEF3, RASA1, RASGRP3, RASL10A, RCN3, REEP6, RFC1, RFX7, RGS14, RHOJ, RHPN1, RIGI, RIPK4, RNF6, RPL7L1, RPN2, RSL1D1, RSL24D1, SAMD9L, SCML2, SCN3B, SDC3, SEC14L1, SEC24D, SEMA3A, SEMA3F, SENP1, SERPINE1, SERPING1, SH3BP2, SH3KBP1, SKP2, SLC16A2, SLC18B1, SLC25A39, SLC35A3, SLC35A5, SLC41A2, SLC44A2, SLC44A3, SLC46A3, SLC4A11, SLC9D1, SLITRK5, SMAD3, SMARCC2, SMC2, SMC3, SMC4, SMIM10, SMPD1, SMPDL3B, SNAPC1, SPARC, SPG7, SPIDR, SPOCD1, SRPX2, STEEP1, STRBP, SYNGR1, SYNPO, SYTL2, TAF8, TAP1, TARS1, TBC1D2, TBC1D2B, TBL1X, TCEAL8, TCIRG1, TDRD7, TEAD3, TFB2M, TFPI, THBS1, TIPE1, TJP3, TMEM132A, TMEM156, TMEM158, TMEM229B, TMEM254, TMEM38A, TMEM39A, TMEM44, TMEM63B, TMTC1, TMUB1, TMX4, TNFAIP2, TNFRSF1B, TNFRSF21, TNFRSF9, TRAF1, TRIAP1, TRIM7, TRPC1, TSEN15, TSPAN9, TTYH3, TUBB2B, TXNDC15, UAP1, UBA7, UBE2D2, UBE2S, UNC50, USP18, VASN, VGF, VLDLR, VPS26A, VPS35, VSTM2L, WWC2, WWP2, XPOT, XRCC6, YAP1, YWHAH, ZCCHC4, ZCCHC9, ZDHHC9, ZFYVE9, ZNF467, ZNFX1, ZNG1A

Column: 41467_2019_11048_MOESM5_ESM.xlsx-MDA-Unnamed_1
Caption: In contrast to this, DOX treatment inflicted substantial changes on the transcriptome of H1**2**  Supplementary Data 2
Genes (459): ABCA1, ABCC3, ABI3, ABI3BP, ACAT2, ACSL5, ACTR1B, ADAM19, ADAMTS15, ADCY3, ADD3, ADGRG1, ADGRG6, ADORA2B, AGTRAP, AHNAK2, AK2, AKR1C1, AKR1C3, AKT3, ALDH1A3, ANGPTL4, ANLN, AP2M1, APAF1, ARHGAP29, ARHGEF10, ARL6IP1, ARL6IP6, ASAP3, ASPH, ASPM, ATP6V0D2, AURKB, AXL, B2M, BAMBI, BCL2A1, BMF, BRCA2, BST2, C11orf24, CAD, CALB2, CALM2, CARD6, CARNMT1, CASP4, CAV1, CAVIN1, CAVIN2, CBX1, CCBE1, CCDC85B, CCDC85C, CCHCR1, CCNA2, CCNB1, CCNB2, CCRL2, CD163L1, CD274, CD59, CD74, CDA, CDC20, CDC42, CDCA3, CDCA8, CDCP1, CDH4, CDKN1A, CEBPB, CELF2, CENPF, CENPL, CHPF, CHRDL1, CHRNB1, CHTF18, CIITA, CIT, CKAP5, CKB, CLDN4, CLDND1, CLSPN, CNN3, COL12A1, COL6A1, COL6A2, COL8A1, COL9A2, CPA4, CRADD, CRIM1, CSF1, CSPG4, CTDSPL, CTSA, CTSB, CTSD, CTSL, CTSS, CXCR4, CYB5R4, CYBA, CYFIP2, CYP1A1, CYP1B1, CYRIA, CYTL1, DAW1, DBN1, DDX17, DEK, DENND3, DEPDC1, DHCR24, DHFR, DIAPH3, DLC1, DLGAP5, DMBT1, DNER, DPYSL2, DUSP4, DUT, E2F2, ECM1, ECT2, EDIL3, EEF1A2, EEIG1, EEIG2, EFEMP1, EFNB2, ELOVL5, ENG, ENO2, EPB41, EPS8L2, EREG, ERRFI1, EVI2A, EVPL, EXT1, FADS2, FAM133A, FAM20C, FASN, FAT3, FBLIM1, FBLN1, FDFT1, FLII, FOXM1, FOXQ1, FTH1, FTL, FURIN, FZD8, G0S2, GALNS, GALNT18, GAMT, GATD1, GCLM, GDF15, GEM, GFPT1, GINS1, GINS4, GLRX, GLUL, GNB4, GNE, GNG11, GNG12, GPAT2, GRN, GSTO1, GTSE1, H1-0, H2BC5, HCFC1R1, HDAC1, HGH1, HLA-A, HLA-B, HLA-C, HLA-DMA, HLA-DRA, HMGB2, HMGB3, HMOX1, HNRNPH1, HP1BP3, HSPG2, HTATSF1, ICMT, ID1, ID3, IER5L, IFI44, IFI44L, IFIT1, IFIT2, IFIT3, IGFBP7, IGFBPL1, IGFN1, IL13RA1, IL13RA2, IL24, IL27RA, IL33R, IL4R, ILDR2, IMPDH2, INHBA, INHBB, IQGAP3, IRGQ, ISG15, ITGA2, ITGA5, ITGB1, ITPK1, JAG1, KCNN3, KCNQ3, KDM1A, KDM6B, KIF11, KIF20A, KIF23, KIF2C, KIFC1, KIRREL3, KISS1, KRT8, KRT81, L1CAM, LAMA5, LAMB3, LAMC1, LAMC2, LAPTM5, LBR, LGALS3, LHFPL2, LIG1, LMNB1, LMNB2, LRP10, LRRC20, LSM12, LSR, LTBP1, LTBP2, LTBP3, MAP4K4, MAPK13, MCAM, MCM4, MCM7, METRNL, METTL9, MFGE8, MGAT4B, MGAT5B, MITF, MLKL, MMP1, MMP14, MMP3, MSLN, MXRA8, MYBL1, MYBL2, MYH10, MYO1D, NAMPT, NAV3, NCAPD2, NCAPG2, NCAPH2, NDC1, NEU1, NEURL1B, NGF, NKX2-1, NR1D1, NRK, NSD2, NT5E, NUCKS1, NUP210, NUP58, NXN, OAF, OAS2, OASL, OCIAD2, OSBPL3, OSGIN1, PABPC1, PAPOLA, PARP1, PBRM1, PCYT2, PDE10A, PDLIM2, PEG10, PHACTR4, PHETA1, PHLDA2, PI3, PID1, PIF1, PKMYT1, PLA2G4A, PLAT, PLAUR, PLEK2, PLEKHG4, PLK1, PLXNA2, PLXNB2, PM20D2, PNMA2, POLE, POLR1F, PRC1, PRNP, PRR11, PRSS3, PSAP, PSRC1, PTGS2, PTPA, PTPRF, PTPRK, PTX3, PYGL, QPCT, RAB11FIP1, RAB11FIP5, RAB27B, RAB8B, RAC1, RACGAP1, RAD54L, RBBP4, RCC1, RCCD1, RCSD1, RECQL4, RIMS2, RRM1, RRM2, S100A11, S1PR3, SCG5, SCMH1, SCN5A, SCRIB, SEMA3B, SEMA4B, SERPINB2, SERPIND1, SERPINE1, SERPINE2, SERTAD1, SFN, SH2B3, SH2D5, SH3RF2, SHISA2, SIRPB1, SKP2, SLAMF7, SLC16A6, SLC22A4, SLC2A1, SLC30A1, SLC37A1, SLC37A4, SLC40A1, SLC46A3, SLCO4A1, SLFN5, SLITRK5, SLPI, SMAD7, SMARCC2, SMC4, SMPD1, SNAPC1, SORBS3, SPHK1, SQSTM1, SRSF4, ST3GAL1, STAC, STEAP1, STIL, STMN1, STXBP6, SUCLG2, SUSD3, TACC1, TAF5, TAPBP, TBC1D4, TCEA3, TCF19, TENT5B, TFPI2, THBD, THSD4, THY1, TIMP1, TIMP3, TIPARP, TK1, TM4SF1, TMCO4, TMEM131, TMEM200B, TMEM254, TMEM39A, TMPO, TMPRSS15, TNIP3, TONSL, TOP2A, TP53, TPBG, TPP1, TPRA1, TPX2, TRNP1, TROAP, TSC22D1, TUBA1B, TUBA1C, TXLNA, UACA, VARS1, VIPR1, WASF2, WDR1, YAP1, YPEL5, ZNF114, ZNF322, ZWINT
